Paper: PMC10309112
Gene lists read by software from the paper's tables and supplementary files (Rummagene). Names were converted to human gene symbols, whatever the organism studied; row order is not kept.

Column: mr-33-293-s001.pdf-1-Unnamed_1
Genes (24): PPARGC1B TRPS1 DOCK8 RNF39 ADGRV1 CASP8 MYNN ADAMTS12 TERT OLFML3 IFIH1 DTNB LPP CLPTM1L CDKAL1 AHR POT1 CYP1B1 PARP1 FGFR3 CDKN2A MITF DCST2 CERS2

Column: mr-33-293-s001.pdf-2-Unnamed_1
Genes (24): STN1 MPHOSPH6 TLCD5 FMN1 PRDM7 FTO MED13L PIEZO1 MC1R GPRC5A WNT3 TYR ATM OCA2 SPIRE2 CDH3 ARFRP1 SOX6 RTEL1 STMN3 DPEP1 PIGU MX2 DEF8
